Source: Rummagene, which extracts columns of genes from supplementary tables. Genes are given as human symbols even where the study used another organism, and not in the table's order.

Genes (90): AFF4 ANXA1 ANXA4 ARL6IP1 ATF3 B2M CCR7 CDH20 CLIC1 CXCR4 DBNDD2 DDX21 DHX9 EIF1 EIF4A2 ELP6 EXOC3L4 FOSB FUOM GBP4 GGPS1 GIMAP8 GUCY1B1 HDGFL3 HERPUD1 IFI27 IFI27L2 IRF1 ITGA4 JMJD1C JUN KIF27 KLF11 MAPK8 MARCHF6 MIF MLF1 MMP3 MSH4 MT-ATP6 MT-CO1 MT-CO2 MT-CYB MT-ND4L MT-ND5 NOP58 NUP107 OSTF1 PAPPA PDE4D PELI1 PLAAT3 PLCL2 PNPLA4 PNRC1 PPIL4 PPP1R2 PTGR1 PTPRC RABGAP1L RBBP6 RIMBP2 RNASET2 RPL38 RPLP2 RPS26 RPS28 RPS4X SAMHD1 SBF2 SDE2 SERINC1 SFMBT2 SH3BGRL3 SLA SRSF7 SSH2 STAT3 SUMO1 TDRD9 TMA7 TMSB4X TOPORS TRA2A TRA2B TRAF3IP3 UBALD2 UBD WWP1 ZBTB10
Column: 12864_2025_11915_MOESM3_ESM.xlsx-CD4_T-GeneID

Genes (382): ABHD5 ABTB2 ACOD1 ACTB ADAM23 ADK AFDN AFG1L AKIRIN2 ANAPC7 ANKRD22 ANKRD28 ANKRD33B ANXA1 ANXA3 AOAH APRT AREG ARHGAP15 ARHGAP31 ARL14EP ARL6IP1 ARNT ARRDC3 ASAH1 ASH1L ASRGL1 ATAD1 ATG4C ATP1B1 ATP2B1 ATP5F1B B2M BBLN BCL2L11 BFSP2 BLZF1 BMP2K BPI C5AR1 CALCOCO2 CALHM6 CAPZA1 CASP4 CCDC106 CCDC80 CCDC88A CCL16 CD180 CD36 CD44 CD74 CD9 CDH10 CDK17 CDK6 CEP78 CERS6 CFD CHD9 CIZ1 CLEC12A CLEC4A CLEC6A CLECL1 COA3 COMMD3 COP1 CPT1A CREG1 CRIM1 CSF2RA CSF3R CSGALNACT2 CSNK1A1 CST3 CTSS CUL5 CWC25 CWF19L2 CXCL5 CXCL8 CXCR4 CYRIA DDX17 DEFB4A DERA DHX34 DIP2C DMXL1 DNAJC10 DOCK2 DPYD DUSP10 DUSP16 DUSP6 DUT EDN1 EGR1 EIF1 EIF5 ELL2 ELN EPG5 EPHA4 EREG ETS2 EVA1C F13A1 FAM13A FAM20A FAU FCGRT FGD2 FKBP15 FMNL3 FNIP2 FRMD4B FTH1 FUOM GAB2 GADD45A GAPT GBP2 GBP4 GCH1 GDA GNAQ GPAT3 GPHN GRAMD1C GSAP H3-3B HEATR5B HERC2 HLX HNMT HPRT1 HPSE ICA1 ID2 IER2 IFI6 IFITM3 IFNGR2 IFRD1 IGFLR1 IL10 IL1B IL1RAP INPP5D IRAK2 ITCH ITGA4 ITGB8 JMJD1C JMY JUN KIAA0232 KIDINS220 KLF13 KYAT3 KYNU LAMP1 LAP3 LRRC8D LRRFIP2 LYZ MAP1LC3A MAP3K2 MAP3K8 MAPK1 MAPK8 MAPKAPK2 MARCHF1 MARCHF3 MARCKS MBTD1 MCL1 MCTP1 MCTP2 ME2 MEF2A MET MGST1 MGST3 MIB1 MIF MMAB MRPL20 MT-ATP6 MT-CO1 MT-CO2 MT-CYB MT-ND1 MX1 MX2 NDEL1 NDFIP1 NECTIN2 NEDD4L NEDD9 NFE2L3 NGLY1 NIBAN3 NINJ1 NLRP1 NMI NOCT NPAS2 NPC1 NR4A3 NUDT4 NUP107 NUPR1 OAZ1 ODC1 OSM OSTF1 PABPC1 PADI4 PAK1 PAPPA PARP14 PDCD4 PELI1 PIBF1 PICALM PIP4K2A PLA2G7 PLAU PLAUR PLXNC1 PNISR PNPLA4 POLG2 PPP1R15B PPP1R9A PRDM1 PRDX2 PRDX5 PRKCB PROK2 PRRC2C PRSS2 PSAP PSEN1 PSMB10 PSMB8 PSMB9 PSME2 PTGER4 PTPRC QKI QTMAN RAB8B RABGEF1 RANBP9 RAPGEF6 RAPH1 RASGEF1B RBM39 RBPJ RCSD1 RELCH RETN RGL1 RIC1 RIGI RNF169 RNF24 RPL11 RPL13A RPL19 RPL22 RPL26 RPL27 RPL27A RPL30 RPL34 RPL35A RPL37 RPL37A RPL38 RPLP2 RPS11 RPS15 RPS15A RPS20 RPS21 RPS23 RPS24 RPS27 RPS27A RPS28 RPS3 RPS7 RPSA RYBP S100A10 S100A8 SAMHD1 SCLT1 SDHD SEC24D SELENOT SELL SEMA6A SFMBT2 SGK1 SHISA5 SHQ1 SKAP2 SLC11A1 SLC23A2 SLC30A7 SLC8A1 SMIM3 SNAI1 SNX10 SNX13 SNX6 SOAT1 SOS1 SP110 SPCS2 SPOP SQSTM1 SRGAP2 SRGN SSH2 SSR2 ST7 STARD13 STAT1 STK38 STK4 STX8 SYK SYNJ2BP TAGAP TANK TAP1 TAP2 TBC1D5 TDRD3 TDRD7 TET3 TFEC THSD7B TIPARP TMCC1 TMEM156 TMEM65 TMOD3 TMSB4X TNFAIP3 TNFAIP8 TNFRSF1A TNFSF10 TNS3 TRIB1 TRPC6 TTLL7 TUBA1B UBAP1 UBE2E2 UEVLD UQCR10 URI1 UST VMP1 VNN2 VPS29 VPS45 WDR7 XDH ZBTB10 ZC3H10 ZFAND6 ZMYND11 ZNF8
Column: 12864_2025_11915_MOESM3_ESM.xlsx-CD14_Mono-GeneID

Genes (102): ACVR2A ADHFE1 ATP1B1 ATP5MK ATP8B4 BTG2 CAMKMT CCL5 CD81 CD84 CHN2 CTSW CX3CR1 CXCR4 DDX5 EEF1A1 EOMES FAU FDX1 FUOM GALNT10 GAR1 GNAQ GNLY GPR183 GUCY1B1 H3-3B HCST HERPUD1 HNRNPA1 HOPX IL12RB2 IL7R ITGA6 ITGAL JUN JUND KLF3 LANCL2 LPCAT3 LY6E MARCHF3 MIF MS4A8 MT-CO1 MT-CO2 MT-CYB NME3 NPAS2 PAPPA PPM1H PTPRC RALGPS2 RAP1B RIPOR2 RPL10 RPL26 RPL27A RPL34 RPL35 RPL36 RPL37 RPL37A RPL38 RPL39 RPLP0 RPLP1 RPLP2 RPS15A RPS16 RPS19 RPS21 RPS25 RPS26 RPS27 RPS28 RPS29 RPS4X S100A13 S100A4 SEC61G SELL SERPINB6 SH3GLB1 SLCO5A1 SQSTM1 SRSF7 TAGAP TMA7 TMIGD2 TRERF1 TSPO UBA52 UBB UBD UGCG VIM ZBTB10 ZC3H10 ZEB2 ZFP36 ZNF414
Column: 12864_2025_11915_MOESM3_ESM.xlsx-NK-GeneID

Genes (105): ACTB ACTG1 ADGRG1 AFF3 ANXA1 APBB1IP ARHGDIB ARPC5 ATP1B1 B2M CAB39L CALM1 CAMK4 CCL4 CCSER1 CD3D CD4 CD52 CD7 CD81 CFL1 CORO1A CPT1C CRTAM CTSW CXCR4 CYTH3 EEF1A1 ENO1 EPB41L2 EPB41L3 EPSTI1 FAM162A FCGR3A FTL GABARAPL2 GLCCI1 GMFG GRK5 H3-3A HOPX ITGAL ITGB1 KMT2E LAPTM5 LCP1 MAP3K8 MEF2A MSN MT-CO1 MT-CO2 MT-CYB MYL6 MYO1D NBEA PACS2 PAPPA PDK2 PFN1 PIK3R1 PSMB8 PTPRC PVRIG RAB22A RAC2 RPL14 RPL23 RPL27A RPL34 RPL37 RPL37A RPL38 RPLP2 RPS14 RPS18 RPS24 RPS25 RPS28 RPS4X RPS5 RUNX1 S100A10 SCMH1 SF1 SH3BGRL3 SLC16A9 SLC2A13 SLC4A7 SLIT3 SPRY2 SRGN STAT1 TGFBR1 THEMIS TMSB4X TSPAN2 TTC3 UBD UNC119 VWA2 YWHAQ ZDHHC23 ZEB1 ZEB2 ZNF395
Column: 12864_2025_11915_MOESM3_ESM.xlsx-NKT-GeneID

Genes (459): ACACA ACBD6 ACP5 ACTB ACTG1 ADH5 AFDN AFF4 AIMP1 AKAP13 ALDH2 ALYREF ANKRD12 ANKRD33B ANTXR2 ANXA1 ANXA4 ANXA6 APBB1IP ARAP2 ARGLU1 ARHGEF18 ARHGEF3 ARID5B ARIH2 ARL14EP ARL6IP1 ASIP ATF3 ATF4 ATP2B4 ATP5F1E BAG4 BCL11B BCLAF1 BIN2 BLK BLOC1S4 BMAL1 BRK1 BTBD3 BTF3 BTG2 CAB39 CAPZA1 CCDC186 CCDC57 CCNL1 CCR10 CCS CD247 CD47 CD99 CDC14A CDIN1 CDKN2D CDYL2 CENPC CHCHD2 CHD1 CIRBP CITED2 CLK4 CNBP CNOT6L CNOT9 COA3 COL5A2 COPS9 COQ10B CORO1A CPT1A CRYBB1 CSNK1A1 CSRNP1 CWC25 CXCR4 CYTH1 DAD1 DAPP1 DDIT4 DDX21 DENND1B DENND5A DHCR24 DHX9 DNAAF9 DNAJC2 DOCK10 DPH5 DUSP1 EBF4 EGFL8 EHD1 EIF1 EIF2AK3 EIF5 EIF5A ELL2 ENG ENTPD4 ENTREP2 EPC1 ERGIC2 ETNK1 EVA1B EVA1C EXOC1 EZR FAM107B FBXO11 FCGRT FGFR1OP2 FKBP5 FNIP1 FOS FOSB FOXP1 FUS FXR1 FYB1 GABPB1 GADD45B GAREM1 GARS1 GGNBP2 GIMAP4 GIMAP7 GIMAP8 GLS GNG5 GORASP2 GPATCH8 GPR132 GPR183 GRAP GUCY1B1 H2AC6 H3-3B HBP1 HBS1L HERPUD1 HLTF HMGB2 HMGCR HNRNPDL HRH2 IFI27 IFITM3 IFRD1 IKZF1 INPP4B IRF1 IRF2 ITGA4 ITGAL ITGB7 ITPR1 ITPR2 JMJD1C JUND KIF27 KLF11 KLF9 KLHL24 KMT2A KMT2E KRAS LAMA4 LANCL2 LAPTM5 LCLAT1 LDLRAD4 LMBR1 LPCAT2 LPCAT3 LRCH3 LRRC8C LSG1 LSM4 LUC7L2 LY6E LY86 MAF MALT1 MAP1LC3B MAP2K1 MAP2K6 MAP3K2 MAP3K20 MAPK8 MARCHF6 MBP MCOLN2 MDFIC METRNL MGAT5 MGST3 MIB1 MIF MLF1 MLLT3 MORF4L1 MORF4L2 MPP7 MPZL1 MRM2 MRPL1 MT-ATP6 MT-CO1 MT-CO2 MT-CO3 MT-CYB MT-ND4L MYCBP2 MYO1F NAA25 NAT1 NDFIP1 NDUFS4 NEMF NFATC3 NFKB1 NFKBIA NFKBIB NFKBID NGDN NLRC5 NQO2 NR4A3 NSD1 NSMCE2 NSUN4 NUP107 NUP98 NXN ODC1 OSTC OSTF1 OTUD4 P2RY10 PAG1 PAIP2 PAPPA PARL PCSK6 PDCL PDE4B PDGFC PELI1 PHACTR4 PIK3AP1 PIK3CD PIK3R5 PIM3 PIP4K2A PLAA PLCB4 PLCL1 PLEKHA2 PLEKHO2 PMEPA1 PNPLA4 PNPT1 PNRC1 POLR2B POLR2K POLR3F PPIL4 PPP1R15A PPP1R16B PPP1R2 PPP2CA PPP3CA PPP3R1 PPP4R3B PPP6C PRKACB PRPF18 PRPF6 PRSS2 PSMB8 PSMD7 PTGES3 PTMS PTPN6 PTPRC PTPRCAP RAB27A RAB27B RAB4A RAB9A RABGAP1L RABGEF1 RANBP9 RAP1GAP2 RASA1 RBBP6 RBM27 RBM3 RBM39 RBM7 RCAN3 RCOR1 RCSD1 REL RELB REV3L RFX3 RGCC RGS1 RHEX RIF1 RIOK3 RIPK2 RIPOR2 RNASE4 RNASET2 RNF10 RNF13 RNF138 RNF150 RORA RPL13 RPL22 RPL26 RPL34 RPL35A RPL36 RPL36AL RPL37 RPL37A RPL38 RPL39 RPLP1 RPLP2 RPS15A RPS16 RPS27 RPS28 RUNX1 RUNX2 S100A10 S100PBP SAMHD1 SAP18 SAR1B SBF2 SC5D SCMH1 SDE2 SEC61G SELL SELPLG SENP5 SEPTIN10 SERINC1 SESN3 SETD2 SF1 SFMBT2 SFT2D1 SIDT1 SLA SLC16A10 SLC20A2 SLC30A7 SNRPB2 SOBP SOCS5 SON SOX13 SPCS2 SPCS3 SPN SPRYD4 SQLE SQSTM1 SRSF11 SRSF5 SRSF7 SSBP2 SSR1 SSX2IP ST3GAL5 ST8SIA4 STAT1 STAT3 STAT4 STK26 STK38 SUCO SUMO1 SUMO2 SYNJ2BP SYTL3 TAGAP TAGLN2 TALDO1 TAX1BP1 TBC1D15 TBL1XR1 TCF4 TCF7 TGIF1 THSD7B THUMPD2 TM9SF3 TMA7 TMEM71 TMLHE TNFAIP8 TNFRSF10D TNFRSF1B TNRC6B TOMM20 TOPORS TPM3 TPST2 TRA2A TRA2B TRAF3IP3 TRAF4 TRAF5 TRAK2 TRERF1 TRIP4 TRIR TSC22D3 TUBB4B TUT4 TVP23B UBASH3A UBB UBD UBE2B UEVLD UMPS UQCC4 USP12 USP49 UST UTP6 VAV1 VCL VPS37A WAC WTAP YAF2 YTHDF3 YWHAZ ZFP36 ZFP36L1 ZFP36L2 ZHX1 ZNF250 ZNF292 ZNF414 ZNF644
Column: 12864_2025_11915_MOESM3_ESM.xlsx-CD8-_gdT-GeneID

Genes (571): ABHD3 ABTB2 ACACA ADAM11 ADAM19 ADAM23 ADAM8 ADD3 ADGRE1 ADGRG5 AFF3 AFF4 AGO2 AGTPBP1 AKIRIN2 ALDH2 AMN ANKRD33B ANKRD42 ANXA2 AOAH APIP APPL2 ARAP2 ARHGAP1 ARHGAP15 ARHGAP17 ARHGEF10L ARID5B ARL6IP1 ARPC1B ASAP2 ASH1L ASIP ATF3 ATF4 ATF7 ATL2 ATP11B ATP13A2 ATRNL1 AZIN1 B3GNT5 BACH2 BAG4 BANK1 BASP1 BCL11A BCL2L11 BCLAF1 BET1 BICRAL BIN2 BPIFB6 BRIX1 BRK1 BTBD8 BZW1 CABLES1 CALR CAMK2D CASP6 CCNI CCNL1 CCR6 CCS CCSER1 CD24 CD37 CD38 CD47 CD69 CD79B CD83 CDC14A CDC42SE1 CDCA7 CDK17 CEP170 CHCHD1 CHST15 CIITA CIRBP CLIC1 CLYBL CMC2 CNOT1 CNOT9 COA3 COA5 COMMD3 COMMD6 COQ10B CORO1A COX4I1 CPT1A CR2 CRADD CREBRF CRYBB1 CRYBG1 CSDE1 CSF1 CSNK1A1 CSRNP1 CWC25 CXCR4 CYBA CYP2R1 DAPK1 DAPP1 DCUN1D4 DDX17 DDX21 DDX3X DDX52 DENND5B DERL3 DHX9 DLG1 DUSP1 DUSP10 EEF1A1 EGR1 EHD3 EIF1 EIF2A EIF2AK3 EIF3H EIF3J EIF4E EIF5 ELL2 ELL3 ELMO1 EPC2 ERCC6L2 EVI5 EXOC1 EYA3 FAM149B1 FAM177A1 FAM184A FANCM FAU FBN1 FBXL17 FCHO1 FCHSD2 FCRL1 FCRL3 FCRL5 FDX1 FMC1 FOS FOSB FOXN2 FOXP1 FTH1 FUOM FUS FUT8 G2E3 GADD45B GAPT GCDH GIMAP7 GK5 GLCCI1 GMFG GNB1 GNG5 GPR137B GPR183 GSAP GSTCD GSTK1 GTF2A1 GTF2E2 H2AC20 H3-3A H3-3B HBP1 HDAC9 HECTD4 HELQ HERPUD1 HIBCH HIF1A HLTF HMGB1 HMGCR HNRNPA1 HNRNPDL HOPX HPS3 HS3ST1 HSPA5 HSPB1 HVCN1 ID2 IER3IP1 IFITM3 IFITM5 IFNAR2 IFRD1 IKZF1 IKZF2 IKZF3 IL15 IL2RG ILF3 IMMP2L INPP5F INTS13 IRF2 ITGA4 ITM2B ITPR2 ITSN2 JMJD1C JMY KBTBD2 KCTD18 KIAA0040 KIF13A KIF23 KLF11 KLF12 KLF6 KLHL20 KLHL24 KLHL5 KPNA4 KSR1 LAIR1 LAMP1 LAPTM4B LBH LCLAT1 LCN2 LCP2 LIMD1 LPCAT3 LPGAT1 LPIN2 LRRC8C LRRC8D LSM10 LTB LUC7L2 LY6E LY86 LYN LYST MAML2 MAN1A1 MAP1A MAP1LC3B MAP3K1 MAP3K2 MAP3K20 MAPK6 MAPK8 MARCHF1 MARCHF6 MBNL3 MBTD1 MGA MGAT4A MGST1 MGST3 MIB1 MIF MLF1 MLXIP MOB1A MOB4 MRPL33 MRPL50 MS4A1 MSRB1 MT-ATP6 MT-CO1 MT-CO2 MT-CYB MT-ND1 MT-ND4L MT-ND5 MTBP MTPN MX1 MYLIP MYO1E MYO5C NAIF1 NAMPT NAV3 NBEA NDFIP1 NEXN NF1 NFE2L3 NFKBIA NFKBID NFKBIE NOTCH2 NPC1 NR1D2 NR4A1 NSF NUP107 NUP153 OARD1 ODC1 OSBPL10 OSER1 OSTC OTULIN PABPC1 PACSIN2 PAFAH2 PAPPA PARP14 PAX5 PCDH17 PCMTD2 PDCD10 PDCD4 PDGFA PDGFD PDSS2 PEDS1 PELI1 PFKFB3 PFKP PGM5 PHF21A PIM1 PIM3 PKIB PKM PLEKHA2 PMEPA1 PNPT1 PNRC1 PPIA PPIG PPIL4 PPM1B PPP1R1B PPP1R2 PPP1R21 PPP2R3A PPP3CA PPP3CC PPP4R3A PRAG1 PRDM2 PRKACB PRKCB PRKD2 PRPF18 PRRC2C PSMD7 PTBP2 PTER PTGES3 PTGR1 PTPN1 PTPRJ PTPRK PYGO1 QTMAN RAB4A RABGAP1L RACK1 RAD51B RADX RASGEF1B RBBP6 RBL1 RBM26 RBM39 RBM41 RDH14 REL RELB RESF1 RFX2 RFX3 RGCC RGL2 RIOK3 RIPOR2 RMP64 RNASE6 RNF121 RNF13 RNF135 RNF144A RNF145 RNF182 RNF44 RNF5 RPA2 RPL18A RPL19 RPL3 RPL38 RPLP0 RPLP1 RPLP2 RPS17 RPS26 RPS28 RPS3 RPSA RRAGB RUBCNL RUNX1 SAMHD1 SAP18 SAP30BP SAR1A SBDS SBF2 SCAF4 SCN3A SCYL2 SDCBP SDE2 SDHAF4 SEC14L1 SEC22A SEL1L SEL1L3 SENP2 SERINC1 SERPINI1 SERTAD1 SESN3 SETD5 SFMBT2 SFXN1 SGMS1 SHLD1 SIPA1L1 SIRT1 SKAP1 SLAMF6 SLC20A1 SLC25A33 SLC25A6 SLC35D2 SLC36A4 SLC38A9 SLC39A10 SLC44A2 SLC4A4 SLC4A7 SMAD4 SMARCAD1 SMCO4 SMG1 SMIM11 SMPDL3A SNX14 SNX3 SOAT1 SPART SPCS2 SPG11 SQSTM1 SREK1 SRP14 SRP54 SRSF2 SRSF7 SSBP2 SSH1 SSH2 ST3GAL1 ST3GAL5 ST3GAL6 STK38 STK4 STMN1 STX12 SUCLG2 SUCO SUMO2 SYK SYNRG TAGAP TAP2 TBC1D15 TBC1D5 TBXA2R TCEANC2 TCF4 TDRD7 TGIF1 TIPE2 TLE1 TMA7 TMED8 TMEM161B TMSB4X TMX4 TNFAIP8 TNFRSF13C TNFRSF21 TNPO1 TOR4A TRAF3IP3 TRAF4 TRAK1 TRAPPC4 TRPM7 TSC22D3 TSPO TTC27 TTLL1 TUBB2B TUBD1 UBAC2 UBALD2 UBB UBD UBE2E2 UNC50 UQCR10 URGCP USP12 USP25 USP37 UTP6 VAMP8 VAV3 VKORC1L1 VPS26A VPS45 WASHC3 WBP11 WDR3 WDR43 WDR76 XRCC4 YBX1 YWHAZ ZBTB10 ZBTB21 ZBTB25 ZC4H2 ZCCHC7 ZEB2 ZFAND1 ZFAND3 ZFP36 ZFPM1 ZFR ZMYM1 ZMYM2 ZMYM5 ZNF250 ZNF326 ZNF644 ZNF652 ZNF831 ZWILCH
Column: 12864_2025_11915_MOESM3_ESM.xlsx-B-GeneID

Genes (83): ABTB2 ACOD1 AKAP13 ARHGAP15 ARHGAP35 ARL6IP6 CCL3 CCL4 CD83 CDH10 CDK6 CELF2 COP1 CPED1 DENND5A DISC1 DNM1 EPG5 FAM13A FMNL3 FNIP2 GAB2 GBP2 GDA GPAT3 GRINA HPSE IL1B IRAK2 ITCH MAOA MAPK6 MAPK8 MBNL1 MCTP1 MEFV MREG N4BP1 NFE2L3 NFKB1 NLRP3 NOCT NPEPPS OSTF1 PELI1 POLG2 POLR1F PPP3CA PRDM1 PRKCB PRSS2 QKI RASGEF1B REL RIC1 ROCK1 RYBP SACM1L SKAP2 SLC23A2 SLC8A1 SOS1 SSH2 STXBP6 SYK TAGAP TANK TBC1D1 TBC1D9 TBK1 TET3 TLE1 TMCC1 TMEM170B TNIP1 TTLL7 TXNL1 UBE2E1 VDAC3 WDFY2 WDR7 ZFAND6 ZNF516
Column: 12864_2025_11915_MOESM3_ESM.xlsx-ML-GeneID

Paper: PMC12359925
